Paper: PMC12574034
Gene lists read by software from the paper's tables and supplementary files (Rummagene). Names were converted to human gene symbols, whatever the organism studied; row order is not kept.

Column: 12967_2025_Article_7100.nxml-Table_4-Gene_symbol; 12967_2025_Article_7100.nxml-Table_5-Variable; 12967_2025_Article_7100.nxml-Table_7-Gene_Symbol
Genes (42): GREB1L GBGT1 RPS29 PTGES3 SLC16A13 PGK1 EDA2R PXDNL SDC3 EXOC1 PPFIBP2 XG ATP6V1E1 TUBD1 NUMBL PPA2 ZNF326 NT5DC3 SCG2 RPS6KB1 PFKL TMEM14B NT5E BEX5 MCTS1 CYTL1 ERP27 SURF6 CATSPER3 APOBEC3F TMCO1 PAK6 MTA2 ASS1 BDH1 RNF135 TRPM2 TMEM41A ALX4 CCR7 CYP4F11 C6

Column: 12967_2025_7100_MOESM1_ESM.xlsx-Table_S2-Unnamed_2
Genes (31): OR51E1 PPIL2 TFPI2 SURF6 CBR1 DLL4 MCTS1 FOXRED1 CEACAM5 RABGAP1 C6orf141 CAB39 SH3TC1 GLE1 PAFAH1B1 TOR1B CEL PTGES3 THPO UTP23 TWIST1 SREK1IP1 SLC25A20 WWOX ATP6V1E1 VDAC1 TDRKH MRPL35 IQSEC1 STXBP5 C2CD2

Column: 12967_2025_7100_MOESM1_ESM.xlsx-Table_S3-Unnamed_2
Genes (26): C8G ZNF835 PPP2R1A TINAGL1 PPFIBP2 MED17 PGK1 TRPM2 MATK PXDNL CCR7 RNF152 CHRD PPFIA3 C9orf78 DAB2 CATSPER3 TMCO1 RNF135 STXBP5 NUP62CL FEZ1 NT5E XG CEACAM5 KIAA1191

Column: 12967_2025_7100_MOESM1_ESM.xlsx-Table_S4-Unnamed_2
Genes (106): AIMP1 PPA2 PXDNL RPS29 ACY3 BDH1 TMCO1 GREB1L NEFH ASS1 CEACAM5 TUBD1 SLC13A2 PPFIBP2 RNF135 TBX2 PABPC1 CHRD TSLIG3B FRK TINAGL1 COX18 NFKBIA MXI1 CATSPER3 MATK CYP4Z1 FIBCD1 KDELR1 TRPM2 SYTL5 CA3 FGF2 MTA2 CPO PTGES3 BEX5 ALX4 NUMBL PROM2 PSME2 LYPD5 UNC50 ZNF835 C6 PAK6 XG PFKL CASP9 NT5E PGK1 EXOC1 BAALC ATP6V1E1 MT1F NPEPPS CDA KIAA1191 CBR1 TANK CA2 C9orf78 RNF152 PDGFD PPP2R1A TMEM41A MMP7 CREB5 SURF6 FADS3 BCHE ASTN2 JAK1 SCG2 ERP27 GBGT1 CCR7 STXBP5 APOBEC3F MED17 GADD45A EDA2R SLC16A13 LRRC57 SDC3 CYTL1 MORF4L2 NUP62CL LRRC8A C8G NT5DC3 MCTS1 PCYT2 FEZ1 ZNF326 CD163L1 ITGAX TMEM14B DAB2 PPFIA3 RABGAP1 CCDC92 ARL11 CCL3L1 RPS6KB1 CYP4F11

Column: 12967_2025_7100_MOESM1_ESM.xlsx-Table_S6-Unnamed_1
Genes (233): JAK2 ATP6V1A FBXO6 CFTR GRIP1 UBE3C TRAF5 PCNT RARA BHLHE40 PDPK1 STUB1 AKT1 APPL2 TAF13 SDC1 CLEC3B IFT54 H4C16 CHD4 MAP1LC3A FKBP2 CDR2 ATN1 FES ASS1 FKBP5 MAPK14 NR3C1 TSC22D3 NACC2 GREB1L TUBA1A EMX1 SOX2 ZBTB16 CCDC88A BCL11B BAG3 TUBB DNAJC7 CDK1 PRKAG1 HNRNPA1 USP4 FRMD5 ASCC2 HDAC5 H4C11 SYBU FOXA3 HSPB1 H4C6 MAP3K3 SNW1 YWHAZ TPD52L1 APP FBXW11 SH3BP5 ALX4 SART3 ALDOA ARRB1 FYN AGO2 UNC93B1 FGF2 ZFPM2 TMCO1 ASB18 H4C9 MLH1 ARRB2 NEK6 UBAC1 TAB2 HDAC6 HOXB6 TUBB2A TMC5 MYD88 MT2A NOD1 PTGES3 ARNT FOXO3 PRKAG2 C6 ATP6V1E1 NR4A1 KIF5A NOS2 TERF2 PGK1 MOV10 RNF2 YY1 RBX1 AGO1 TERT PIWIL1 ARAF NUF2 MTA2 PTPN1 HOXD3 EXOC1 IRS1 CCDC8 TRIM56 MAPK13 H4C5 H4C8 RESF1 FN1 GH1 NFATC1 SNX2 FKBP3 BDH1 THPO H4C15 ALDOB DPPA4 MYC DCUN1D1 CSK SATB2 TP53 MBD3 CDC42 GSTK1 PPA2 H4C4 ATP6V1B1 ZNF326 PDK1 H4C3 SEMA3B ZFP36 DYRK1B ATP6V1G1 LOXL2 UBA5 ITGA4 PFKL HLA-B MESD SIRT7 ESR1 SDC3 KIR3DL1 H4C2 CDK2 SURF6 H4C14 EGFR HSP90AB1 OBSL1 H2AX PAK6 HDAC11 GATA4 RPS6KB1 HSP90AA1 ATG101 HSPH1 YWHAQ SH3GLB2 ACTN1 ATP6V1H AR AKTIP HOXB13 BCL11A ISG15 MAGED1 GAPDH CSNK1E PRPF40A RPTOR TERF1 BRCA1 MCTS1 TESK1 COLEC12 CCSER2 EHMT2 MDM2 TWIST1 SIM2 PLD2 ALDOC H4C13 TRIB2 NUMBL RUBCN KRTAP5-9 ZEB2 CEBPE HOXA3 DDA1 CAV3 KIR3DL2 SPTAN1 ABL1 CUL7 TNFRSF1A PPID GTPBP3 H4C1 RAC1 ASB9 MAP3K8 LIN28A EIF4E FKBP8 NXF1 H4C12 EEF2K RBFOX1 MCC PPP2R2B PFKM C5 ATXN1 PRKCZ THRA KAT2B ESRP2 TRAF4 RELB
